Paper: PMC9532536
Gene lists read by software from the paper's tables and supplementary files (Rummagene). Names were converted to human gene symbols, whatever the organism studied; row order is not kept.

Column: main.nxml--Gene_symbol
Caption: in the two controls (intensity: negative = 0, BP-2 > CuB). As seen in **Table 2**  Protein hits identified by pull-down/LC–MS/MS with BP-2/BP-4/competitor CuBHIST1H2BNH4C1IGHA1DCDIGHG2ENO1HSPA5/GRP78IL1RNUSP31
Genes (6): DCD ENO1 H2BC15 H4C1 IL1RN USP31

Column: mmc1.docx-0-Gene_name
Caption: Multimedia component 1
Genes (32): A2M ACTG2 ASB2 C11orf96 C3orf70 CAPS CCN1 CYP1A1 DSP EDIL3 EGR2 F12 FOXM1 GJD3 GLIPR1 GPR132 ISG15 KIF20A KLF2 KRT81 LCP1 MYL6 NEURL1B PDLIM7 PLK1 PTGES3L PTGES3L-AARSD1 SLC6A17 SPINK1 SPOCD1 TMEM158 WNT9A
